Source: Rummagene, which extracts columns of genes from supplementary tables. Genes are given as human symbols even where the study used another organism, and not in the table's order.

Genes (1532): AASDH, ABAT, ABCA12, ABHD10, ABI2, ACAP2, ACBD3, ACP2, ACSL1, ACSL4, ACTR1A, ADAM19, ADAM9, ADAMTS1, ADCY9, ADIPOR2, ADO, ADPGK, ADRA2A, AFF3, AFF4, AFM, AGGF1, AGO1, AGO2, AHI1, AHNAK, AHR, AHRR, AK3, AKAP10, AKAP17A, AKT1S1, AKTIP, ALDH2, ALDH9A1, ALG10, ALS2, AMD1, AMOTL1, AMOTL2, ANAPC5, ANAPC7, ANKIB1, ANKRA2, ANKRD52, ANLN, ANP32E, ANXA7, AP1G1, AP2A1, AP3B1, API5, APLP2, APP, APPBP2, APPL1, AQR, AR, ARCN1, ARHGAP11A, ARHGAP30, ARHGEF28, ARHGEF40, ARID1A, ARID4A, ARID4B, ARID5B, ARL4C, ARL5B, ARL6IP1, ARL6IP5, ARLN, ARPC5, ARPP19, ARRDC3, ARRDC4, ARSJ, ASAP2, ASB1, ASB7, ASCC3, ASH1L, ASNSD1, ASXL2, ATAD1, ATF7IP, ATG12, ATG2B, ATL2, ATL3, ATMIN, ATP11B, ATP13A3, ATP1A1, ATP2A2, ATP5PO, ATP6AP2, ATP6V0A2, ATXN1, ATXN10, ATXN7L3B, AUTS2, AVEN, AVL9, AZIN1, B3GALNT1, B3GALT5, B4GALT4, B4GALT5, B4GALT6, BAG2, BAZ1B, BAZ2B, BBX, BCL10, BCL11A, BCL11B, BCL6, BCL7A, BCL9, BCLAF1, BCOR, BDKRB2, BDP1, BECN1, BIRC2, BIRC3, BIRC6, BLOC1S4, BLOC1S6, BMI1, BMP2, BMP2K, BNIP3L, BRCA2, BRD1, BRD3, BRD4, BROX, BRWD1, BRWD3, BTBD1, BTBD7, BTBD9, BTLA, BTRC, BUD31, C11orf68, C12orf76, C15orf40, C19orf12, C1orf174, C21orf91, C2CD2, C2CD3, C2CD5, C4orf46, C5orf15, C5orf24, C6orf120, C6orf136, C8orf33, C8orf76, CALM1, CAMK2D, CAMK2N1, CAMSAP1, CAND1, CANX, CAPN7, CAPRIN1, CAPZA1, CAPZA2, CARNMT1, CARS1, CASP3, CASP4, CBFB, CBR4, CBX1, CBX2, CBX3, CBX5, CBX8, CCDC117, CCDC120, CCDC186, CCDC28B, CCDC43, CCDC47, CCDC6, CCDC71L, CCDC85C, CCDC97, CCN2, CCNA2, CCNB1, CCND1, CCNE2, CCNG1, CCNT2, CCNY, CCP110, CCT5, CCT6A, CCT8, CD226, CD2AP, CD99, CDC27, CDC37L1, CDC50A, CDCA4, CDH13, CDH4, CDK1, CDK12, CDK6, CDT1, CECR2, CELF3, CELSR3, CENPK, CEP120, CEP135, CEP350, CEP85L, CEP97, CERK, CFDP1, CFL2, CHD1, CHD7, CHD9, CHIC1, CHML, CHMP1A, CHMP2B, CHMP3, CHMP4B, CHORDC1, CLCN3, CLDN12, CLMP, CLN8, CLNS1A, CLOCK, CLPTM1, CLSPN, CLTC, CMAS, CMC4, CMIP, CMTR2, CNIH1, CNNM4, CNOT1, CNOT9, COA8, COBLL1, COCH, COG8, COL12A1, COL1A2, COMMD2, COPA, COQ6, COX15, CPD, CPE, CPEB2, CPEB3, CPEB4, CPNE8, CPOX, CPSF2, CPSF3, CPSF6, CPT2, CRMP1, CRTAP, CRYZL1, CSDE1, CSK, CSNK1A1, CSNK1G1, CSNK1G3, CSNK2A2, CTCF, CTDSPL2, CTHRC1, CTPS1, CTSC, CUL2, CUL3, CUL5, CUX1, CXCL6, CYB561, CYFIP2, CYP51A1, CZIB, DAAM1, DAXX, DCAF10, DCAF12, DCAF7, DCP2, DCTN4, DCUN1D1, DCUN1D3, DCUN1D4, DDAH1, DDHD1, DDI2, DDIT4, DDX21, DDX3X, DDX5, DDX6, DEF8, DEGS1, DENND11, DENND1B, DENND4A, DENND4C, DENND5B, DESI2, DGKH, DGKZ, DHCR7, DHX15, DHX36, DHX40, DICER1, DIDO1, DISC1, DLG5, DLGAP4, DLX1, DMAC2, DMXL2, DNAH14, DNAJB1, DNAJC13, DNAJC9, DNM2, DPY19L1, DPY19L3, DPY19L4, DPYSL2, DSCC1, DSG2, DSP, DST, DSTYK, DTNA, DUSP12, DUSP16, DYNC1H1, DYNLT1, DYRK2, E2F3, E2F4, E2F7, EDC3, EDEM3, EEA1, EED, EEF1A1, EFCAB14, EFR3A, EHMT1, EIF1AX, EIF1B, EIF2B1, EIF3A, EIF3F, EIF4A3, ELAVL2, ELF1, ELK4, ELL, ELL2, ELOA, ELOVL5, ELP2, ELP4, EMB, EMC4, EML4, EMSY, EN2, ENO1, ENPP4, ENPP5, EPB41L2, EPB41L4B, EPG5, ERCC3, ERI1, ERI2, ERLIN1, ERRFI1, ESCO2, ETAA1, ETV3, EXD2, EXO1, EXOC4, EXTL2, EZR, FADS1, FADS2, FAF2, FAM111B, FAM120A, FAM120B, FAM124A, FAM133A, FAM135A, FAM13A, FAM168B, FAM184A, FAM199X, FAM43A, FAM8A1, FAM91A1, FANCM, FAP, FAS, FASN, FAT1, FBXL14, FBXL20, FBXO21, FBXO30, FBXO33, FBXO34, FBXO45, FBXO5, FBXW7, FCHSD2, FEM1B, FEM1C, FERMT2, FHIP1A, FHIP2A, FIGN, FLVCR1, FMOD, FN1, FNBP1L, FNDC3A, FNDC3B, FNIP1, FOSL2, FOXA1, FOXB1, FOXC1, FOXD1, FOXF2, FOXJ3, FOXK1, FOXK2, FOXN2, FRMD6, FRS2, FRZB, FST, FUBP3, FUCA1, FYCO1, FYRD1, FZD3, FZR1, G3BP1, G3BP2, GAB1, GALNT1, GALNT2, GALNT3, GALNT6, GALNT7, GAN, GARRE1, GATA6, GCLC, GCNT3, GDE1, GDI2, GDNF, GEMIN6, GFM1, GFPT1, GFPT2, GFRA1, GGA1, GGPS1, GID4, GIGYF1, GIGYF2, GINM1, GLCCI1, GLCE, GLS, GMEB2, GMNN, GNA13, GNAI2, GNAQ, GNB1, GNG12, GNPDA1, GOLGA1, GOLGA8B, GPBP1, GPBP1L1, GPX3, GRB10, GRHL2, GTF2E2, GTF3C4, GUCD1, GXYLT1, H2BC9, H3-3B, H6PD, HABP4, HAPSTR1, HAS2, HBS1L, HCFC2, HDIP1, HEATR1, HEATR5B, HECTD2, HECTD4, HELB, HERC2, HEXA, HIC2, HIGD2A, HIPK1, HIPK2, HIPK3, HLA-DRA, HNRNPDL, HNRNPU, HNRNPUL2, HPS5, HSD17B12, HSF2, HSP90AA1, HSPA5, HYCC1, HYCC2, IAH1, IBA57, IDI1, IDS, IER2, IFFO2, IFNAR2, IFNGR2, IGF1R, IGF2R, IGFBP7, IGSF3, IKZF2, IL6ST, IMMT, INHBA, INO80D, INSIG1, INTS2, IPO7, IQCB1, IQGAP1, IREB2, IRF4, IRS2, ITGAV, ITM2B, ITPK1, ITPKB, ITPRIPL2, ITSN2, JADE3, JAK1, JDP2, JOSD1, JUN, JUNB, KBTBD6, KCTD20, KDM2A, KDM2B, KDM3A, KDM5B, KHNYN, KIAA0040, KIF11, KIF1B, KIF2A, KIF3B, KIF5C, KIFBP, KITLG, KLF10, KLF11, KLF13, KLF3, KLF4, KLF9, KLHDC10, KLHDC2, KLHL15, KLHL18, KLHL20, KLHL21, KLHL28, KLHL36, KLHL5, KLHL8, KMT2A, KMT2C, KMT2E, KPNA1, KPNA2, KPNA6, KYAT3, LAMA1, LAMC1, LAMP1, LAMP2, LARP1, LARP4, LATS1, LBR, LCLAT1, LCOR, LCP1, LDHA, LDLR, LDLRAP1, LEMD3, LGALSL, LGR4, LHFPL2, LIFR, LIMCH1, LIMS1, LIN28B, LIN7C, LMBR1, LMBR1L, LMNB2, LMX1B, LNPEP, LONRF1, LPCAT3, LRATD2, LRCH2, LRCH3, LRP2, LRP8, LRRC58, LRRC8B, LRRC8C, LRRC8D, LRRFIP2, LRRN1, LSM14B, LSS, LYAR, LYRM7, LYSMD2, MAF, MAFG, MAGI3, MAML1, MAN1A2, MANSC1, MAP3K1, MAP3K21, MAP3K7, MAP4, MAPK1, MAPK6, MAPK8, MAPRE1, MARCKS, MAST4, MBD3, MBNL1, MBNL2, MBTPS2, MCF2L, MCL1, MCU, MDM2, MECP2, MED13, MED6, MEF2D, MESD, MEX3B, MEX3C, MFAP3L, MFSD11, MFSD6, MGAT2, MIB1, MICAL2, MICB, MIDEAS, MIDN, MIEF1, MIER1, MIER3, MIGA1, MIGA2, MIMS2, MKNK2, MKRN3, MLXIP, MMGT1, MON2, MRPS2, MSANTD2, MSH2, MSI2, MSMO1, MTA1, MTDH, MTF2, MTHFD1, MTHFD2, MTMR12, MTRR, MYBL2, MYC, MYCBP2, MYDGF, MYH9, MYL12B, MYLIP, MYO18A, MYO1B, MYO5A, MYSM1, MZT1, NAA25, NAA50, NACA, NACC2, NAE1, NANP, NAP1L1, NAP1L2, NAPG, NAT1, NAV1, NBR1, NCAPD2, NCAPG, NCBP1, NCEH1, NCK2, NCKAP1, NCOA2, NCOA3, NCOA4, NCOA6, NCOR1, NCR3LG1, NDC80, NDEL1, NDFIP2, NDUFA10, NDUFS2, NDUFS5, NECTIN3, NEDD4, NEDD4L, NEFL, NEIL3, NEUROD1, NFAT5, NFATC2IP, NFATC3, NFIA, NFIB, NFIC, NFYB, NHLH2, NHLRC2, NID1, NIPA1, NIPA2, NIPBL, NIPSNAP3A, NKAPD1, NLK, NMD3, NOL12, NOL4L, NOL9, NOTCH1, NOTCH2, NOVA1, NPEPPS, NPLOC4, NR3C1, NR6A1, NRAS, NRBF2, NRBP1, NRF1, NRIP1, NRP1, NRXN3, NSD1, NSD3, NT5C3A, NT5DC3, NUAK2, NUCKS1, NUDT5, NUFIP2, NUP35, NUP58, OGA, OGFRL1, ORC2, OSBPL1A, OSBPL3, OTUD4, OTUD6B, OVOL1, P4HA1, PAAF1, PABPC1, PABPC4L, PAFAH1B2, PALD1, PAN3, PANK1, PANK3, PAPOLA, PAQR3, PARD6B, PARK7, PARP1, PAWR, PAX9, PCDH19, PCGF3, PCLAF, PCNA, PCNT, PDCD2L, PDCL, PDE4DIP, PDE7A, PDE8A, PDGFRB, PDIK1L, PDK4, PDP2, PDS5A, PDSS2, PDZD8, PEDS1, PEG10, PELI1, PER2, PFN2, PGBD5, PGM1, PGM3, PGR, PGS1, PHACTR2, PHF10, PHF20, PHLDB2, PHTF2, PICALM, PIEZO2, PIGA, PIGS, PIK3CA, PIP4K2A, PIP4K2B, PITPNM2, PITRM1, PJA2, PLA2G12A, PLAA, PLAG1, PLAGL2, PLBD2, PLCB4, PLCL2, PLEKHA8, PLEKHB2, PLEKHO2, PLIN3, PLOD2, PLPP1, PLS1, PLXNA1, PLXNC1, PMAIP1, PMEPA1, PNISR, POGLUT3, POLD3, POLDIP3, POLE3, POLK, POLR1A, POLR1F, POLR2B, POLRMT, POMP, PPARA, PPARGC1A, PPARGC1B, PPHLN1, PPIL3, PPIL4, PPM1A, PPP1CB, PPP1CC, PPP1R15B, PPP1R18, PPP1R2, PPP2R1B, PPP2R2D, PPP2R3A, PPP3CA, PPP3CB, PPP3R1, PPP4R2, PPP6R1, PPWD1, PRDM1, PRDX4, PREPL, PREX1, PRKAA1, PRKAG2, PRKDC, PRLR, PRMT6, PROSER1, PRP4K, PRPF19, PRPF40A, PRPF6, PRPSAP2, PRR14L, PRRC2C, PRRX1, PRTG, PSAP, PSMA6, PSMB1, PSMB5, PSMC2, PSMD14, PSMD7, PSME4, PSMF1, PTAR1, PTCH1, PTGFRN, PTP4A1, PTPA, PTPN1, PTPN13, PTPN3, PUDP, PUM1, PUM2, PURA, PURB, PWWP2A, PXK, PYGO1, QKI, R3HDM1, RAB11A, RAB11FIP1, RAB14, RAB15, RAB1A, RAB23, RAB32, RAB38, RAB3D, RAB7A, RAB8B, RABL6, RAC1, RAD23B, RAI14, RALGPS2, RAN, RANBP10, RANBP2, RANBP9, RAP2B, RAP2C, RAPGEF2, RARG, RASA1, RASA2, RASD1, RASGRP3, RASSF5, RASSF8, RBBP6, RBM12, RBM12B, RBM26, RBM6, RBPJ, RBSN, RC3H2, RCOR1, RCOR3, RDH10, REEP1, REEP3, REL, RELA, RER1, REV3L, RFWD3, RFX7, RGS1, RGS2, RHEBL1, RHOB, RIC1, RICTOR, RIF1, RIMOC1, RIOK3, RIOX2, RMND5A, RNF103, RNF11, RNF122, RNF138, RNF139, RNF144B, RNF157, RNF168, RNF2, RNF217, RNF220, RNF44, RO60, RORA, RP2, RPA2, RPE, RPIA, RPL15, RPL38, RPLP0, RPLP1, RPRD2, RPS15A, RPS6KA3, RPS6KB1, RPS6KC1, RPS7, RPS8, RRAGD, RREB1, RRM2, RRM2B, RRN3, RRP1B, RSAD1, RSL24D1, RTCB, RTN4R, RUNX1, RYBP, S100A10, S100PBP, SACS, SAE1, SAMD4A, SAMD8, SAMTOR, SAP18, SBK1, SBNO1, SCAMP1, SCML1, SCYL3, SDCBP, SDE2, SDR42E1, SEC22C, SEC23A, SEC23IP, SEC24A, SEC24C, SEC31A, SECISBP2, SECISBP2L, SEL1L3, SELENOI, SELENOT, SEMA3A, SEMA3D, SEMA6B, SENP2, SENP5, SERINC3, SERPINE1, SESN3, SETD2, SETD5, SETD7, SFMBT1, SFT2D2, SFXN1, SGK3, SGO1, SGPL1, SH2B3, SH3GL1, SHROOM3, SIAH1, SIAH2, SIDT2, SIKE1, SKI, SKIL, SLC12A6, SLC1A5, SLC20A1, SLC20A2, SLC25A36, SLC26A11, SLC2A3, SLC30A1, SLC35B4, SLC35C1, SLC35D1, SLC35G2, SLC38A1, SLC38A2, SLC39A10, SLC39A14, SLC39A6, SLC41A2, SLC44A5, SLC4A7, SLC5A3, SLC60A2, SLC67A2, SLC6A6, SLC6A9, SLC71A1, SLC7A11, SLC7A2, SLC7A5, SLC9A1, SLC9A8, SLCO5A1, SLFN12, SLFN5, SLITRK5, SMAD2, SMAD7, SMARCA5, SMARCAD1, SMARCD2, SMC3, SMC5, SMG1, SMIM14, SMU1, SMUG1, SNAI1, SNAPC1, SNAPIN, SNRPE, SNTB2, SNX10, SNX16, SNX18, SNX8, SOCS1, SOCS3, SOX21, SOX4, SP3, SP4, SPAG9, SPATA13, SPATA2, SPCS3, SPEN, SPINDOC, SPTSSB, SPTY2D1, SRPRA, SRSF1, SRSF10, SRSF11, SRSF6, SRSF7, SSBP2, SSH1, SSR3, SSRP1, ST3GAL1, STAG2, STAM2, STARD3, STAU1, STC2, STK17B, STK24, STK35, STK39, STRIP1, STT3B, STX16, STX7, STYX, SUCO, SUMO3, SUPT4H1, SUPT6H, SURF4, SUV39H2, SUZ12, SYNCRIP, SYNGR3, SYNJ2BP, SYNRG, SYPL1, SYVN1, TACC1, TADA2A, TANC2, TAOK1, TAOK3, TARS3, TASOR, TASOR2, TATDN2, TBC1D10B, TBC1D20, TBC1D25, TBC1D8B, TBK1, TBL1X, TBL1XR1, TBPL1, TC2N, TCERG1, TEAD1, TECPR1, TENT4B, TENT5A, TET3, TFG, TFPI2, TGFBR2, TGIF2, THAP12, TIFA, TIMCC, TIMP2, TIMP3, TLCD4, TLE1, TLK2, TM2D1, TM2D2, TM4SF1, TM9SF3, TMA16, TMCC1, TMED2, TMED7, TMEM131, TMEM167A, TMEM170A, TMEM181, TMEM182, TMEM184C, TMEM209, TMEM33, TMEM41A, TMEM87A, TMEM87B, TMPO, TNFAIP3, TNFRSF10B, TNFRSF10D, TNFSF9, TNKS2, TNPO3, TNRC6A, TNRC6B, TNRC6C, TOB1, TOR1B, TP53, TP53INP1, TPD52, TPI1, TPM4, TPP1, TPRG1L, TPRKB, TRAPPC10, TRAPPC14, TRAPPC2, TRAPPC9, TRIAP1, TRIB3, TRIM23, TRIM25, TRIM28, TRIM35, TRIM37, TRIM44, TRIM59, TRIM71, TRIP12, TRIQK, TRMT10C, TRPS1, TRUB1, TSN, TSPAN2, TSPAN3, TSPYL4, TTC3, TTC8, TTF2, TTI1, TTLL12, TUBE1, TULP4, TUSC3, TWF1, TXLNG, TYW5, UBA3, UBA6, UBAC1, UBE2D1, UBE2D2, UBE2D3, UBE2E1, UBE2E3, UBE2I, UBE2J2, UBE2K, UBE2R2, UBE2V2, UBE2W, UBE3C, UBN1, UBN2, UBP1, UBR4, UGDH, UHMK1, UNC119B, UNKL, URGCP, URGCP-MRPS24, USP15, USP22, USP3, USP34, USP37, USP44, USP46, USP48, USP8, UTP14A, VAMP3, VANGL1, VAV3, VCPIP1, VCPKMT, VEGFA, VEGFC, VEZT, VHL, VIM, VKORC1L1, VLDLR, VPS13B, VPS13D, VPS26A, VPS33A, VPS36, VPS41, WAC, WARS2, WASL, WBP2, WDFY2, WDFY3, WDR13, WDR26, WDR27, WDR5, WDR75, WDR82, WNT5B, XBP1, XIAP, XPO1, XPOT, XRCC6, XRN1, YAF2, YBX3, YEATS2, YES1, YIPF5, YOD1, YTHDF2, YTHDF3, YWHAG, YWHAQ, YWHAZ, YY1, ZBTB11, ZBTB18, ZBTB21, ZBTB25, ZBTB33, ZBTB34, ZBTB38, ZBTB39, ZBTB6, ZBTB7A, ZC3H12C, ZC3HC1, ZCCHC14, ZCCHC2, ZDBF2, ZDHHC12, ZDHHC17, ZDHHC21, ZEB2, ZFAND5, ZFC3H1, ZFHX3, ZFP36L1, ZFP36L2, ZFX, ZHX1, ZIC2, ZKSCAN1, ZKSCAN8, ZMYND11, ZNF100, ZNF121, ZNF148, ZNF200, ZNF207, ZNF264, ZNF267, ZNF280B, ZNF281, ZNF33A, ZNF354C, ZNF367, ZNF431, ZNF440, ZNF451, ZNF462, ZNF480, ZNF507, ZNF516, ZNF521, ZNF529, ZNF552, ZNF566, ZNF567, ZNF585A, ZNF585B, ZNF597, ZNF614, ZNF629, ZNF664, ZNF669, ZNF678, ZNF704, ZNF711, ZNF746, ZNF761, ZNF770, ZNF772, ZNF791, ZNF793, ZNF805, ZNF813, ZNF827, ZNF92, ZNRF1, ZRANB2, ZSCAN29, ZSCAN32, ZXDB, ZYG11A, ZYG11B, ZZZ3
Column: oncotarget-08-96154-s004.xls-Targets-HG-IEN_vs_NM-Unnamed_27
Caption: were related to ‘microRNAs in cancer’, ‘proteoglycans in cancer’, ‘hepatitis B’ and ‘cell cycle’ (**Supplementary Table 4**)

Genes (728): AAK1, ABHD3, ACAP2, ACLY, ACSL1, ACTG1, ACTN4, ACTR3, ADAM10, ADAR, ADD3, ADNP, AFAP1, AFF4, AFTPH, AGO3, AGPAT3, AGPAT5, AHCTF1, AK4, AK6, AKAP13, AMFR, AMPD2, ANKFY1, ANKH, ANKHD1-EIF4EBP3, ANKLE2, ANKRD17, ANKRD50, ANKRD52, ANLN, APH1B, AR, ARCN1, ARF4, ARFGEF1, ARHGEF12, ARID4B, ARID5B, ARL6IP1, ARMCX3, ARMCX5, ARPC5L, ASCC3, ASH1L, ASNSD1, ASPH, ATAD2, ATF7IP, ATG4C, ATL3, ATP11B, ATP1A1, ATP6V1A, ATP6V1B2, ATP9A, ATPAF1, ATR, ATXN1L, AUH, AZIN1, B2M, BACH1, BCAS1, BIRC2, BIRC5, BIRC6, BLMH, BPTF, BRI3BP, BSDC1, BSG, BTAF1, BTBD7, C1orf52, C5orf15, C5orf24, C6orf120, CA5B, CACNB2, CALCOCO2, CALM3, CANT1, CASP8AP2, CAST, CBX4, CBX5, CCDC117, CCDC88A, CCND2, CCNG1, CCNJ, CCNY, CCNYL1, CD2AP, CD46, CDC123, CDC25A, CDC50A, CDC7, CDC73, CDH1, CDK1, CDK13, CDK19, CDK2, CEACAM6, CEBPG, CENPQ, CEP43, CEP63, CHAMP1, CHD9, CHMP1B, CHMP4B, CISH, CLTA, CNOT2, CNOT6L, COA7, COPS7A, COX5A, COX7A2, CPD, CPOX, CPT2, CRBN, CREBBP, CSPP1, CTDP1, CXXC4, CYCS, DAG1, DCAF13, DCK, DCTN1, DDIT4, DDX23, DDX3X, DDX3Y, DENND1A, DEPDC1B, DERL1, DESI2, DEXI, DGKD, DHX15, DHX16, DIAPH1, DIDO1, DIPK2A, DLGAP5, DNAJB9, DNAJC10, DOCK10, DOCK6, DOP1A, DPP4, DR1, DRAXIN, DST, DUSP3, DYRK1A, DYRK2, E2F5, EAPP, ECD, EDC3, EDIL3, EGFL7, EGLN3, EIF2AK1, EIF3C, EIF4A1, EIF4A2, EIF5, EIF5B, ELK3, ELOA, EMP1, ENDOD1, ENTPD4, EPG5, EPHA4, ERAL1, ERAP1, ERBB3, ERGIC1, ERRFI1, ESD, ETNK1, EZR, FAM222B, FANCM, FASTKD2, FASTKD5, FBXL19, FBXL3, FBXO30, FBXO8, FBXW2, FEM1B, FERMT2, FGFR1OP2, FH, FHIP2A, FKBP4, FMR1, FN1, FNBP1L, FRS2, FSD1L, FSIP2, FSTL1, FYRD1, FYTTD1, G3BP1, G3BP2, GAN, GAPVD1, GATA6, GLB1L, GLO1, GMPS, GOLGA4, GOLGA5, GOLGB1, GPAT4, GPATCH2, GPATCH8, GPC6, GPR137B, GPR176, GPR63, GPRASP1, GREB1, GREB1L, GRK6, GSPT1, GTF2E1, H2AZ2, H3-3B, HAS2, HAT1, HDGF, HECTD1, HIPK1, HIPK2, HIVEP1, HMGB2, HMGCR, HMGCS1, HNRNPA1, HNRNPDL, HNRNPLL, HNRNPM, HOXA3, HOXD10, HSP90AA1, HSPA13, HSPA1A, HSPA1B, HSPA8, HSPB1, HSPH1, HUS1, HUWE1, IBTK, IKZF2, IKZF5, IL13RA1, INTS7, INTS8, IPO7, IQGAP1, IRF4, IRS4, ITGAV, ITGB1, ITGBL1, JKAMP, KANSL1, KAT6A, KBTBD2, KDM3B, KDM5A, KDM6A, KIAA1549L, KIF11, KIF23, KIF5A, KLHL28, KLHL8, KNTC1, KPNA4, KPNA5, KRIT1, LARP1, LARP4B, LARS1, LATS2, LDHA, LDLR, LEMD3, LGR4, LHFPL4, LIN54, LIPA, LIPT1, LMAN1, LMBRD2, LNP1, LNPEP, LONRF2, LPAR1, LRP1, LRRC57, LRRC58, LUM, LUZP1, LYRM4, LYSMD3, MAGEF1, MAGI3, MAL2, MAP2K1, MAP2K4, MAP3K4, MAP4, MAP7, MATCAP2, MATR3, MAX, MBIP, MCL1, MCOLN2, MCOLN3, MDC1, MDM2, MED1, MED13L, MED19, MET, METTL14, METTL21A, METTL9, MEX3C, MFAP3, MFSD8, MGMT, MID1IP1, MIER1, MIGA1, MINDY2, MKRN1, MLLT6, MMD, MMP3, MRTFB, MSANTD3, MSANTD4, MSH6, MT-CO1, MTCH1, MTDH, MXI1, MYCBP, MYCBP2, MYCL, MYH9, MYNN, NAA16, NADK2, NAP1L1, NAPG, NAV2, NCEH1, NCKAP1, NCOA1, NCOA6, NCOR2, NDUFA8, NDUFC2, NDUFS1, NDUFS5, NEDD4L, NEK4, NEK9, NEMP1, NF1, NFAT5, NFRKB, NFYA, NGRN, NIPBL, NOAZFP, NOLC1, NONO, NOP2, NPTN, NRBF2, NRIP1, NUCKS1, NUF2, NUFIP2, NUP153, NUP155, NUP58, NUP98, OGDH, ORC6, OTUD3, OXR1, P4HA1, P4HA2, PANK3, PCDH15, PCM1, PCMTD2, PDCD4, PDIA6, PDLIM5, PGM2L1, PGR, PHACTR2, PHACTR4, PHAX, PHC3, PHF3, PHF6, PHIP, PLAGL1, PLK4, PMAIP1, PMS1, PNN, POGLUT3, POGZ, POMGNT2, POU2F1, PPA1, PPFIA1, PPFIBP1, PPIL1, PPIP5K2, PPM1K, PPP1R1C, PPP1R37, PPP3CA, PPP6R3, PRKAA1, PRKAA2, PRKCSH, PRKDC, PROSER1, PROSER3, PRP4K, PRPF8, PRRC1, PRRC2A, PRRC2C, PSMD2, PSRC1, PTCD3, PTGES3, PTPRK, PUDP, PURA, PURB, PXDN, QTRT2, RAB14, RAB21, RAB27B, RAB3GAP1, RAB4A, RAB5B, RAB8B, RAD23A, RAD23B, RAE1, RANBP17, RAPGEF2, RAPGEF6, RASSF8, RAVER1, RBFOX2, RBM25, RBM27, RC3H2, RCAN1, RCHY1, RCN1, RDH11, RECK, REEP3, RESF1, REST, REV3L, RFFL, RHOA, RIMOC1, RLIM, RMP64, RND3, RNF11, RNF135, RNF138, RNF141, RNF19A, RNF213, RNF217, RNF4, RORA, RPLP1, RPN2, RPRD2, RPS2, RPS25, RPS29, RPS4X, RPTOR, RPUSD4, RTN3, RTN4, SAE1, SAMD9, SAMSN1, SATB2, SBNO1, SCAF11, SCAF8, SCARB2, SCD, SCFD1, SCRN1, SDC4, SDCBP, SEL1L, SEMA3C, SERINC3, SERP1, SETD1A, SETD2, SETD7, SETX, SFXN1, SH3BGRL2, SHCBP1, SKIC3, SLC16A9, SLC25A24, SLC25A36, SLC25A5, SLC30A5, SLC35E1, SLC38A1, SLC38A10, SLC7A11, SLC9A2, SLCO5A1, SLFN13, SMARCC1, SMARCD1, SMC2, SMG1, SMG8, SMPD3, SMU1, SNRNP200, SNRPC, SNX16, SNX27, SOD1, SON, SP3, SP9, SPATS2, SPECC1L, SPOPL, SPPL2A, SPTBN1, SPTLC2, SRRM2, SRSF1, SRSF11, SRSF12, SRSF3, SRSF8, SSH2, SSR1, STAG2, STAU1, STC1, STC2, STRN, STT3B, SULT1A1, SUPT16H, SUSD6, SYNE2, SYNE3, TADA1, TAOK1, TAPBP, TBL1XR1, TC2N, TCN1, TEDC1, TET2, TFG, TGFBR1, TGFBR3, TGOLN2, TIFA, TJP1, TM9SF3, TMBIM6, TMED10, TMEM106B, TMEM184B, TMEM185B, TMEM33, TMEM38B, TMEM62, TNPO1, TNPO3, TNRC6A, TNRC6B, TOGARAM1, TOMM20, TOP2B, TP53BP1, TPBG, TPD52, TRAPPC8, TRIB1, TRIM66, TRPS1, TSNAX, TSPAN13, TTC19, TUFT1, TULP4, TWIST1, U2SURP, UBAP1, UBE2E2, UBE2H, UBE2R2, UBR5, UBXN2B, UCK2, UGGT1, UNC119B, UNC50, USP1, USP22, USP30, USP36, VAPA, VAPB, VBP1, VCL, VCP, VCPIP1, VEGFA, VEZF1, VIM, VLDLR, VPS13C, WAC, WAPL, WASF2, WASL, WBP2, WDFY3, WDR17, WDR36, WDR70, WDR74, WDR75, WDR82, WNK1, XIAP, XPR1, XRN1, YIPF4, YIPF6, YOD1, YTHDF1, ZBTB10, ZBTB18, ZBTB24, ZBTB33, ZBTB38, ZBTB43, ZBTB5, ZC3H12C, ZC3HAV1, ZFAND5, ZFYVE16, ZIC2, ZMAT3, ZMYND11, ZNF106, ZNF107, ZNF148, ZNF207, ZNF217, ZNF24, ZNF263, ZNF264, ZNF267, ZNF304, ZNF460, ZNF554, ZNF580, ZNF644, ZNF655, ZNF664, ZNF776, ZNF800, ZNF804A, ZNF91, ZNF92, ZSCAN16
Column: oncotarget-08-96154-s004.xls-Targets-HG-IEN_vs_NM-Unnamed_30
Caption: were related to ‘microRNAs in cancer’, ‘proteoglycans in cancer’, ‘hepatitis B’ and ‘cell cycle’ (**Supplementary Table 4**)

Paper: PMC5707088 (part 15 of 17)
